Paper: PMC3130705
Source: Rummagene, which extracts columns of genes from supplementary tables. Genes are given as human symbols even where the study used another organism, and not in the table's order.

Column: 1471-2407-11-238.nxml--Gene
Caption: gene indicated down-regulation related to high COX-2 expression in tumor tissue (Table 7). Table **8**  Significant alterations in expression of transcription factors and cell signaling factors in normal colon mucosa from patients with tumors of high intrinsic COX-2 expressionPTGS2TranscriptionATF3CEBPDCREB1FOSBDNAJC12NFATC1PPARGBATFExternal cell factorsIL1BIL6NOS2A
Genes (12): ATF3, BATF, CEBPD, CREB1, DNAJC12, FOSB, IL1B, IL6, NFATC1, NOS2, PPARG, PTGS2
